Source: Rummagene, which extracts columns of genes from supplementary tables. Genes are given as human symbols even where the study used another organism, and not in the table's order.

Genes (37): ADPRHL1 PRR16 MSTN CLTCL1 CACNB1 MORC3 UNC13B DCAF6 IREB2 ATP5MC2 OAT MACROH2A1 HOMER1 EGFLAM FRMD6 RCN2 TSC22D3 ATP2A1 ATP2C1 IRX3 MAPKAP1 CTBP1 UBC SCP2 HJV TMEM182 HSF2 ZBTB16 SYNC RAPH1 CSPP1 SHISA2 CDKAL1 ADK AKTIP ABLIM1 ING2
Column: fphys-11-573505.nxml--Gene
Caption: testing by FDR (5%, q < 0.05), 114 unique transcripts remained significant (Figure 1A, **Table 2**)  Differentially expressed transcripts in skeletal muscle from women with PCOS vs. controls in this meta-analysis (q < 0.05)AESINPP5AMOCS2UBR3ANXA7NEDD1COL4A3FAM129AMSRB3C1ORF43ENSACLK1BPGMFBXO32CALML6MLF1LRRC3BLPLHMOX1ADMUCP2MT2ASKAP2HSPB6MT1EPCATOH8NBPF20SNX21AGPAT9LDHBIFITM3THY1RSPO3BST2OCEL1FKBP2TSHZ2

Genes (38): USP46 PHKG1 PTBP2 MCL1 NFIA PDE4DIP ALDOA FAM184B PPTC7 RBM24 GRB14 PITX2 USP53 RRM2B MYLK4 TRDN CTNNB1 KRR1 ARMC8 SERPINE2 NGDN PLCL1 PDZRN3 PGK1 PSMC4 RAN FBXW7 NCKAP1 RB1 CHAF1B TSPAN3 ACVR1 STXBP3 GPD2 PPP1R3B VCL EGF H2AC6
Column: fphys-11-573505.nxml--Gene_1

Genes (36): LRRC3B LDHB TLE5 MLF1 HSPB6 TSHZ2 ANXA7 ATOH8 MSRB3 ENSA BST2 NBPF20 UBR3 SKAP2 BPGM NEDD1 SNX21 NIBAN1 CALML6 RSPO3 COL4A3 FKBP2 MT2A FBXO32 UCP2 MOCS2 THY1 ADM IFITM3 CLK1 PC LPL HMOX1 OCEL1 MT1E INPP5A
Column: fphys-11-573505.nxml--Gene_2

Paper: PMC7642984
